Gene lists read by software from the paper's tables and supplementary files (Rummagene). Names were converted to human gene symbols, whatever the organism studied; row order is not kept.

Genes (404): ALX3, ASCL1, ATF4, ATF7, BACH2, BARHL2, BARX1, BATF3, BCL6B, BHLHE22, BHLHE23, BHLHE40, BHLHE41, BSX, CDX1, CDX2, CEBPA, CEBPB, CEBPD, CEBPE, CEBPG, CENPB, CLOCK, CREB1, CREB3, CREB3L1, CTCF, CTCFL, CUX1, CUX2, DBP, DLX6, DMRT3, DUX4, DUXA, E2F1, E2F2, E2F3, E2F4, E2F6, E2F7, E2F8, EBF1, EGR1, EGR2, EGR3, EGR4, EHF, ELF1, ELF3, ELF4, ELF5, ELK1, ELK3, ELK4, EMX1, EMX2, EN1, EN2, EOMES, ERF, ERG, ESR1, ESR2, ESRRB, ESX1, ETS1, ETV1, ETV2, ETV3, ETV4, ETV5, ETV6, EVX1, EVX2, FEV, FIGLA, FLI1, FOS, FOSL1, FOSL2, FOXA1, FOXB1, FOXC1, FOXC2, FOXD1, FOXD2, FOXF2, FOXG1, FOXH1, FOXI1, FOXK1, FOXK2, FOXL1, FOXO3, FOXO4, FOXO6, FOXP1, FOXP2, FOXP3, GATA2, GATA3, GATA5, GATA6, GBX1, GBX2, GCM1, GCM2, GLI2, GLIS1, GLIS2, GLIS3, GMEB2, GRHL1, GRHL2, GSC, GSC2, GSX1, GSX2, HES5, HES7, HESX1, HEY1, HEY2, HIC2, HIF1A, HINFP, HLF, HLTF, HMBOX1, HNF1A, HNF1B, HNF4G, HOXA10, HOXA13, HOXA2, HOXA5, HOXB13, HOXB2, HOXB3, HOXC10, HOXC11, HOXC12, HOXC13, HOXD11, HOXD12, HOXD13, HSF1, HSF2, HSF4, ID4, INSM1, IRF1, IRF2, IRF3, IRF4, IRF5, IRF7, IRF8, IRF9, ISL2, ISX, JDP2, JUN, JUNB, JUND, KLF13, KLF14, KLF16, KLF4, KLF5, KLF9, LBX1, LBX2, LEF1, LHX2, LHX6, LHX9, LIN54, LMX1A, LMX1B, MAFF, MAFG, MAFK, MAX, MEF2A, MEF2B, MEF2C, MEF2D, MEIS1, MEIS2, MEIS3, MEOX1, MEOX2, MGA, MITF, MIXL1, MLX, MLXIPL, MNT, MNX1, MSC, MSX1, MSX2, MTF1, MXI1, MYB, MYBL1, MYBL2, MYC, MYCN, MYF6, NEUROD1, NEUROD2, NEUROG2, NFAT5, NFATC1, NFATC2, NFATC3, NFE2, NFIA, NFIC, NFIL3, NFIX, NFKB1, NFKB2, NFYA, NFYB, NHLH1, NKX2-3, NKX2-8, NKX3-2, NKX6-1, NKX6-2, NOTO, NR1H4, NR2C2, NR2F1, NR2F2, NR3C1, NR3C2, NR4A1, NR4A2, NRF1, NRL, OLIG1, OLIG2, OLIG3, ONECUT1, ONECUT2, ONECUT3, OTX1, OTX2, PAX1, PAX3, PAX4, PAX5, PAX7, PAX9, PBX1, PBX2, PBX3, PDX1, PHOX2A, PITX3, PKNOX1, PKNOX2, PLAG1, POU1F1, POU2F1, POU2F2, POU3F1, POU3F2, POU3F3, POU3F4, POU4F1, POU4F2, POU4F3, POU5F1, POU5F1B, POU6F1, POU6F2, PPARG, PRDM1, PROP1, PROX1, PRRX1, RARA, RAX, RAX2, RBPJ, REL, RELA, RELB, REST, RFX2, RFX3, RFX4, RFX5, RHOXF1, RORA, RORB, RORC, RREB1, RUNX1, RUNX2, RUNX3, RXRB, RXRG, SCRT1, SCRT2, SHOX, SIX1, SIX2, SMAD3, SNAI2, SOX10, SOX13, SOX15, SOX21, SOX4, SOX8, SOX9, SP1, SP2, SP3, SP4, SP8, SPDEF, SPI1, SPIB, SPIC, SREBF1, SREBF2, SRF, SRY, STAT1, STAT3, TBP, TBR1, TBX1, TBX15, TBX19, TBX2, TBX20, TBX21, TBX4, TBX5, TBXT, TCF3, TCF4, TCF7L1, TCF7L2, TEAD1, TEAD2, TEAD3, TEAD4, TEF, TFAP2A, TFAP2B, TFAP2C, TFAP4, TFCP2, TFDP1, TFE3, TFEB, TFEC, TGIF1, TGIF2, THAP1, TP53, TP63, TP73, TWIST1, UNCX, USF1, USF2, VAX1, VAX2, VDR, VENTX, VSX1, VSX2, XBP1, YY1, YY2, ZBED1, ZBTB18, ZBTB33, ZBTB7A, ZBTB7B, ZBTB7C, ZEB1, ZIC1, ZIC3, ZIC4, ZNF143, ZNF24, ZNF263, ZNF282, ZNF384, ZNF410, ZNF740, ZSCAN4
Column: 41467_2020_19877_MOESM10_ESM.xlsx-Figure_2c_d_e_and_S3b-Data_of_footprinting_enrichmente_used_for_2c_2d_2e_and_Supplementary_3b; 41467_2020_19877_MOESM10_ESM.xlsx-Figure_2c_d_e_and_S3b-Unnamed_19; 41467_2020_19877_MOESM10_ESM.xlsx-Figure_2c_d_e_and_S3b-Unnamed_29

Genes (25): ATF7, BATF3, CREB1, CTCF, FOS, FOSL1, FOSL2, FOXD2, FOXI1, FOXL1, FOXO4, FOXO6, FOXP3, ID4, JDP2, JUN, JUNB, JUND, KLF16, KLF5, NFE2, POU2F2, SMAD3, TFAP2A, TFAP4
Column: 41467_2020_19877_MOESM10_ESM.xlsx-Figure_3h-Unnamed_7

Genes (26): BACH2, CTCF, CTCFL, E2F6, FOS, FOSL1, FOSL2, FOXB1, FOXC1, FOXC2, HNF1A, HNF1B, ISL2, JDP2, JUNB, JUND, NFATC1, NFATC2, NFATC3, ONECUT1, ONECUT2, ONECUT3, RUNX2, TEAD1, TEAD3, TEAD4
Column: 41467_2020_19877_MOESM10_ESM.xlsx-Figure_3h-Unnamed_12

Genes (60): ALX3, BARHL2, BATF3, BHLHE41, CEBPA, CTCF, CTCFL, CUX2, DMRT3, EVX2, FIGLA, FOS, FOSL1, FOXC1, FOXC2, GATA2, GATA6, GSX1, HEY1, HEY2, HLF, HNF1A, HNF1B, JDP2, JUND, KLF16, KLF5, MEF2C, MGA, NFE2, NFIA, NFIX, NR1H4, NRF1, ONECUT2, ONECUT3, PAX3, PAX4, PKNOX1, POU6F2, RORC, RUNX1, RUNX2, RUNX3, SP1, SP2, SPIB, STAT1, TEAD2, TFE3, TFEB, TFEC, TGIF1, TGIF2, USF1, VSX1, VSX2, ZIC1, ZIC4, ZNF384
Column: 41467_2020_19877_MOESM10_ESM.xlsx-Figure_3h-Unnamed_17

Paper: PMC7713251
